Source: Rummagene, which extracts columns of genes from supplementary tables. Genes are given as human symbols even where the study used another organism, and not in the table's order.

Genes (51): RUNX2, VDR, PTH1R, BAX, ADIPOQ, POU5F1, IGFBP5, IGFBP3, SDHA, MCAM, FZD1, RPS19, CAV1, KDR, JAG1, VEGFA, BGLAP, HSPA1A, RPL13, IHH, NT5E, RPS5, PRNP, NOTCH1, TNFRSF11B, SMO, IGFBP4, HPRT1, ID1, TNFSF11, SOX9, TBP, YWHAZ, TGFBR1, ADAMTS5, AXIN2, PTGES2, PTGS2, NOTCH4, IGFBP6, PTCH1, MMP13, CD44, SERPINE1, BCL2, NOG, COL1A1, ACAN, ASPN, IL6, MMP9
Column: sj-xlsx-1-car-10.1177_19476035211014595.xlsx-RT-qPCR_primers-Unnamed_2
Caption: sj-xlsx-1-car-10.1177_19476035211014595 – Supplemental material for Enhanced Extracellular Matrix Breakdown Characterizes the Early Distraction Phase of Canine Knee Joint Distraction  Click here for additional data file

Paper: PMC8721609
